Paper: PMC10170595
Source: Rummagene, which extracts columns of genes from supplementary tables. Genes are given as human symbols even where the study used another organism, and not in the table's order.

Column: sj-xlsx-1-bcb-10.1177_11782234231167655.xlsx-Sheet1-Supplemental_Table_1_33-gene_original_and_25-gene_TP53_signature
Caption: sj-xlsx-1-bcb-10.1177_11782234231167655 – Supplemental material for TP53 Signature Can Predict Pathological Response From Neoadjuvant Chemotherapy and Is a Prognostic Factor in Patients With Residual Disease  Click here for additional data file
Genes (28): ANAPC7, ASPM, BCL11A, BIRC5, C3orf18, CCNB2, CDC45, CDCA8, CENPE, CENPF, CEP55, FANCI, KIF2C, LIN9, MAPRE1, MKNK2, MUTYH, PKMYT1, PLK1, PRC1, PTP4A2, PTTG1, RPS27L, STMN1, SULF2, TMEM25, UBE2C, UBE2T
